Paper: PMC6134901
Source: Rummagene, which extracts columns of genes from supplementary tables. Genes are given as human symbols even where the study used another organism, and not in the table's order.

Column: main.nxml--Antigen
Caption: are considered to be mesenchymal stem cell surface markers, were expressed in the cADSCs (**Table 4**)  Surface antigens expression of the cultured cADSCsHI-01CD90CD105CD73CD45CD44CD34
Genes (5): THY1 NT5E CD44 CD34 PTPRC
